Paper: PMC12199312
Source: Rummagene, which extracts columns of genes from supplementary tables. Genes are given as human symbols even where the study used another organism, and not in the table's order.

Column: ADVS-12-2417714-s001.pdf-1-Gene
Genes (11): CCL24, GAPDH, COL2A1, IL1A, COL1A1, CXCL1, IL6, IL1B, ACTA2, CXCL5, ACTG2
